Paper: PMC6383420
Source: Rummagene, which extracts columns of genes from supplementary tables. Genes are given as human symbols even where the study used another organism, and not in the table's order.

Column: JO2019-7362875.nxml--Channel
Caption: digital PCR approach was applied using EvaGreen Kit (Bio-Rad). Primer sequences were given in **Table 1**  Primer sequences and reference number of human TRP-specific primers used in digital PCRsTRPV1TRPV2TRPV3TRPV4TRPA1TRPM8β-actin
Genes (6): TRPA1, TRPM8, TRPV1, TRPV2, TRPV3, TRPV4
